Paper: PMC7997806 (part 2 of 7)
Source: Rummagene, which extracts columns of genes from supplementary tables. Genes are given as human symbols even where the study used another organism, and not in the table's order.

Column: 41397_2020_194_MOESM2_ESM.xlsx-MAGMA_GENE_DBP_HA-GENE
Caption: Six genes surpass a gene-based adjusted threshold for significance (Bonferroni adjusted p value < **1**)  Supplementary Table 1
Genes (684): MAP2K3, NOS1AP, SLC22A23, RASGEF1A, NAV2, CACNA1H, GPC5, RAB3C, MYO16, EPHA5, MAML3, PIEZO2, MSR1, AUTS2, RIN2, UNC5D, LIPA, PSMG4, CTNNA3, TENM3, ARAP2, EIF2B5, ITPK1, CFAP61, IFT74, SUCLG2, PRKD1, GRM7, CDH22, CSMD1, ARPC1A, TMTC2, ANKRD44, MAGI2, PLXNA4, IQGAP2, KIF13A, EXT1, TLL2, ADAMTS2, ALK, SOSTDC1, NEDD4L, C8orf34, EFCAB8, MTARC1, CREB5, NFIA, NALF1, PELI2, PTPRN2, HIP1, BMPR1B, GABRB2, WDR12, GRID1, MLLT3, NPAS3, EPB41L3, MMS22L, RANGAP1, HHAT, RPH3AL, UBASH3B, KCNIP1, ZNF536, RAB11FIP4, VEPH1, SLC28A3, NRXN3, SPTB, SLC25A48, NTN4, TUSC3, SGCD, PSD3, EPB41L2, PKNOX2, GALNT18, SLC4A4, PCDH9, ENOX1, DNAH5, FMN1, SYNPR, PPP2R2B, FBXL7, SHISA6, CACNA2D3, PKIG, SYN3, NRCAM, EVC, GALNT17, ZBTB7C, GNA14, VANGL1, INTS12, PLXDC2, ADGB, DOCK8, PREX2, APLF, LRRC4C, NOM1, CACNA2D1, LINGO2, SLC7A2, GFRA1, KIAA1217, LINGO1, RTN1, MICAL2, FAM184B, DTHD1, TLR1, UMODL1, TMEM132B, NINJ2, TAFA1, SYCP1, PLCL2, RADIL, PARD3B, GGH, SLC39A11, TJP2, ABLIM1, SEMA3A, CACNG2, CUBN, NXN, PTPRT, MGAM, BORCS5, PATJ, ZNF385D, SEMA5A, CDH18, PRR5-ARHGAP8, DLGAP4, UNC5C, VTI1A, KAT2B, PDE3A, OSBPL10, SYT7, PICALM, UTRN, KIF5C, CDH23, KCNT1, ATP2C2, CTNNA2, IQSEC1, NCALD, TRAPPC9, DOCK2, LRRC20, ROBO2, MSI2, IGFN1, LDB2, HACE1, SLCO6A1, MACROD1, SAMD12, DLG2, NAA20, CSGALNACT1, ARHGAP22, NPSR1, CDH13, SEMA6A, NRG2, KCNB2, AVL9, CAMKMT, GALNT13, SLC26A7, UHRF2, SPAG16, FUT9, ARHGEF10, NRXN1, TPH2, GMDS, GPC6, STK32B, RAD54L, RBFOX1, MMP16, PRKG1, OPA3, SHROOM3, CDH20, MYO5B, ADAMTS12, DAB1, GPR158, SLIT3, FRMD4A, ASIC2, NBAS, RBM20, SYNDIG1, HBG2, PEPD, LDLRAD3, CHRM3, TYW1, RIMBP2, ZBTB16, TMEM260, KCNMB2, GABRG2, HMGB1, TAFA5, CHST11, LITAF, ITIH5, DNAH9, GALNT2, SKI, ZFYVE28, ANK3, THSD4, BCAS3, ADGRB3, ITPR1, SPTLC2, SMARCA2, PRKN, RNF125, OLFM3, CASP1, SAMD9, SLC25A21, DISC1, SORCS1, DSCAM, DLC1, EPHA4, SASH1, DST, MEGF6, LUZP2, PDZD2, FRMD3, ATP10B, TOX, PNPLA6, SACS, RHD, NRG3, WWOX, TCERG1L, TMPRSS13, FOXP1, MTUS2, GPR39, STIM1, CACNB4, MYH10, ADCY8, FGF14, MAN1A1, PROKR1, TENM2, LYZL4, MTMR12, LPP, ZMAT4, COL23A1, EXOC2, RAD18, KIRREL3, HEATR4, MAPK4, RHPN2, KSR2, RHCE, SLC16A12, PCSK6, SIPA1L2, RNF212B, TPD52, LY86, TOGARAM2, MTARC2, DSCAML1, AGAP1, PTPRO, PCDH15, UMAD1, PDE10A, GRIK3, SHANK2, INPP4B, CHD5, PDE8B, KRAS, GAP43, DNAH3, ATP2B2, TIMP2, KYNU, NLGN1, THSD7B, FRMD4B, DOK6, THSD7A, MACROD2, PDZRN3, RAP1GAP2, RIPOR2, PKHD1, RAD51B, ABR, SGCZ, CNTN6, SCFD2, OMA1, PRIMA1, ATXN1, KCND3, CDH12, ALDH1A2, VAT1L, SMURF1, PLEKHM3, FSTL4, BRAF, GAREM1, TRPM3, TRPM8, INSR, POLR2M, ACVR1, EP300, PRDM16, TMEM156, GRIN2A, PRUNE2, COL27A1, PDE4D, IGFBP7, CACNA1C, ARHGAP32, LYRM4, GLT1D1, CDYL, BANP, CCDC102B, RSRP1, PALD1, COL5A1, CFAP161, CNTN4, NAV3, RBM47, SYT1, NTM, DNAH14, TMCC3, MARCHF1, SLC15A1, ABCC1, SLAMF6, SULF1, CNKSR3, HK1, EHD2, CELF4, SLC47A1, NRG1, NALCN, MCC, CNTNAP5, ZDHHC14, NLRP11, MPPED1, CES5A, CNGB3, SYNE1, FOXP2, TENT5A, CRMP1, HECW1, CLMN, SLIT1, PARP8, GRIK4, PTPRG, LRRFIP1, DAB2IP, PCCA, FAT3, TMEM132C, GLDC, WDFY4, SNX29, GRAMD2B, MFGE8, CPE, GABRG3, LSAMP, SAMD9L, STX8, CCDC60, PPP2R5E, PALM2AKAP2, ZNF385B, ADGRL2, CAMTA1, SCUBE1, KCNQ1, CHODL, DPH6, KLF12, NAALADL2, CNOT2, ARHGEF3, ARID5B, DCC, EPHB1, DPYD, NRP2, NAV1, SLC1A3, HIVEP3, DNAH11, MEGF10, LAMA2, NETO1, PTPRD, SYCP2L, NCKAP5, PXDNL, GRAMD1B, NDRG2, RYR3, C1S, APBB2, FAM107B, RIMS1, ESRRG, RNF4, APBB1IP, CXCL12, PARVB, KCNAB1, LARGE1, ARHGAP42, QRFP, FGF12, ZHX2, KIAA1958, BASP1, HEATR1, RGS6, TACC2, CNTNAP2, PPFIBP2, RCL1, ICA1, ATP9A, BMP7, NSMAF, ATP11A, PWWP3A, CRACD, USH2A, LHFPL6, PPFIA2, PRICKLE2, PAPPA, MGAT5, IMMP2L, PRKCQ, CLNK, WSCD1, TBC1D8, GLI2, UST, CADM1, ANKS1B, CLSTN2, NELL1, SLC14A2, CELF2, GNG4, RBMS3, CMIP, PITPNC1, GNAQ, ROR2, MYO1D, KCNIP4, MCTP1, ARHGEF4, CACNA1D, RBFOX3, NFASC, KCNN3, PCSK5, CADPS, EPDR1, SHTN1, ZBTB20, TLN2, ELMO1, CCDC141, EPHA6, MAGI1, SLC9A9, BCKDHB, KDM4C, PPP2R2C, TSPEAR, AGBL4, CDH4, OPCML, RNPEP, SHC3, SETBP1, PNPLA3, ARHGAP8, ARHGEF7, MAPK8IP3, LRRTM4, FTO, TSPAN9, ITGA9, NKAIN2, EGLN3, TANGO6, ARHGAP24, ADAMTS19, LRP1B, SPOCK1, ZC3H7B, POLD3, SEMA3E, SPATA6L, ZNF608, POU2AF1, CALN1, PRKAG2, ZMIZ1, NTN1, FBLN5, LHFPL3, TMTC1, GLIS3, CA10, NCAM2, SDK2, MBD5, SLC7A14, ROR1, CBR3, SORCS2, PGCKA1, LMX1A, L3MBTL4, ZNF423, CATSPERD, ADAM12, DPP6, CTIF, FOXN3, RIMS2, TBXAS1, ATP8A2, NFIB, PDE4B, SHISA9, TMEM178B, TMEM132D, CTNND2, RORA, SLIT2, FSTL5, CIRSR, ENTREP2, TANC2, FNDC3B, GXYLT2, NLRP5, HDAC9, TMPRSS15, COL13A1, SRGAP3, NFATC2, FHOD3, MTHFD1L, SLC7A5, ZNF765, FARS2, LRMDA, FRMPD2, NSG1, NFIC, FHIT, GALNTL6, ZNF710, ATXN7L1, CACNB2, ITSN1, LMAN2, PLB1, SPMIP4, BICD1, DPP10, FARP1, PLXNA2, BNC2, SPATA13, RP9, MORN1, DLGAP1, PRKCE, WWTR1, KCNH1, NR5A2, TMEM182, AKAP7, ADGRD1, CEP128, TTC4, TMEM245, GRIP1, EDEM2, KHDRBS2, SEMA6D, KIF1A, CSMD2, KCNS3, GABRB1, RHBDD1, DGKB, FRY, LIMCH1, EYS, SMYD3, MAST4, PPM1H, PRKCB, ANGPT4, AIPL1, RUNX1, KLHL32, MAJIN, CCBE1, ADAMTS17, SNRPN, ERBB4, USP44, CAV3, PACRG, SNTB1, PEBP4, CACNA1A, MCF2L, HOXC4, SDK1, ADARB2, SPRED2, MYT1L, SLC28A1, PLCL1, ST8SIA1, CPQ, ATP13A4, GABRA2, RYR2, ARHGAP26, NSG2, EYA4, ZNF525, WWC1, PDE1C, CLEC1A

Column: 41397_2020_194_MOESM2_ESM.xlsx-MAGMA_GENE_DBP_HA-SYMBOL
Caption: Six genes surpass a gene-based adjusted threshold for significance (Bonferroni adjusted p value < **1**)  Supplementary Table 1
Genes (688): SACS, FARP1, NSG2, GALNT17, NKAIN2, MAPK8IP3, ZNF423, PDE1C, PDZD2, ACVR1, SLC28A3, ABR, DGKB, KCNT1, ANGPT4, GABRG3, UTRN, SEMA5A, DNAH9, AGBL1, SPMIP4, TMPRSS15, EPB41L2, SETBP1, ADAMTS12, MCF2L, WDR12, TOX, CACNA2D3, L3MBTL4, ARAP2, MGAT5, SPATA6L, DNAH11, ATP8A2, SIPA1L2, UST, MAJIN, DPP10, ERBB4, DSCAML1, RSRP1, SOSTDC1, FHIT, GABRB2, GRM7, CACNG2, NEDD4L, RIMBP2, SHISA6, SYNPR, CFAP61, ITGA9, PTPRG, SLIT3, SEMA6D, ATXN7L1, GRID1, MYO1D, RUNX1, SPTB, PTPRD, KCNN3, CDH23, SLC1A3, WWC1, CNKSR3, PRKG1, PNPLA3, CACNB4, GLI2, SAMD9L, CPE, NALCN, SMYD3, PEPD, ATP2B2, GPC5, MGAM, AGBL4, ARHGAP24, LPP, ENTREP2, FGF14, NRCAM, AKAP7, CHD5, RAP1GAP2, GALNT13, OMA1, EIF2B5, LINGO1, RPH3AL, GLDC, CACNB2, SYNDIG1, ATP9A, LIMCH1, APBB1IP, MPPED1, DNAH5, ROBO2, EVC, TMTC1, ESRRG, CEP128, ARHGEF3, FBXL7, GRIK3, PCCA, SNX29, SLC22A23, PICALM, NLGN1, TANGO6, RASGEF1A, FAM107B, FBLN5, GLIS3, ROR2, TOGARAM2, GPR75-ASB3, TLR1, RANGAP1, NETO1, CCDC60, PARD3B, RHD, NFASC, CACNA1H, CSMD2, PKHD1, LUZP2, HBG2, RAB11FIP4, LSAMP, NDRG2, KYNU, MTARC1, SLC26A7, ADCY8, EPHA5, NR5A2, BANP, RBMS3, PDE3A, CPQ, DTHD1, RHCE, GALNT18, SMARCA2, DLC1, SMURF1, CLMN, ZNF385D, EPDR1, MCC, TRPM3, SDK2, ARHGAP42, EYA4, FRMD4A, EPHA6, PDE4B, TLN2, CUBN, WSCD1, SPAG16, RTN1, HDAC9, EPHA4, GGH, PRKN, NFIC, KCNS3, PROKR1, CHRM3, PALM2AKAP2, PACRG, SLCO6A1, SHANK2, KCNH1, CAV3, MAPK4, PRKCQ, DPP6, GPR158, LYRM4, SYT1, LMAN2, ARHGEF7, TAFA5, ZNF608, CLSTN2, PLEKHM3, HACE1, SLC25A21, DLGAP4, CNTNAP2, USP44, PLXNA2, COL27A1, IFT74, SLC14A2, OPCML, SLC9A9, PLXDC2, RBFOX1, TJP2, NAV2, SYT7, MTMR12, MAML3, PNPLA6, NCAM2, KDM4C, SCFD2, NLRP5, KLHL32, SNTB1, CHODL, TSPEAR, ATP11A, FAM184B, LRRTM4, CDH20, ZC3H7B, GNAQ, PLCL2, SLIT1, RBFOX3, MAP2K3, CDH22, PITPNC1, PPM1H, RIMS2, LINGO2, PARP8, ARID5B, DLGAP1, KRAS, UHRF2, FRY, INSR, HK1, WWTR1, PELI2, CREB5, PSD3, UMODL1, HIVEP3, RYR2, RIN2, KIF13A, NCKAP5, TYW1, CA10, GRIK4, TRPM8, GMDS, ZBTB7C, VEPH1, EP300, NLRP11, CDH18, GRAMD1B, ITSN1, PDE8B, NRP2, CACNA1A, NELL1, ITPR1, THSD7A, HEATR4, LIPA, SUCLG2, PCSK5, OLFM3, GNA14, PXDNL, RIPOR2, WWOX, UNC5C, TLL2, TSPAN9, STX8, CTNNA3, PKNOX2, EXOC2, SHTN1, C1S, LARGE1, SPOCK1, NINJ2, UNC5D, PALD1, CACNA1C, LITAF, BNC2, TENM3, ADARB2, DNAH3, GABRB1, TCERG1L, CDH4, MAST4, FOXN3, MAGI1, STIM1, ZBTB20, OPA3, RNF4, VTI1A, ADGRL2, DAB1, LHFPL3, MSR1, CATSPERD, PSMG4, TBC1D8, CNTN6, PTPRT, ANK3, LRMDA, CES5A, KHDRBS2, POU2AF1, NRG3, RBM47, IGFBP7, SASH1, PPFIBP2, SLIT2, CNTN4, KCNIP1, IQGAP2, ZDHHC14, DNAH14, RNF125, FTO, NFIB, CTNND2, FHOD3, SEMA3E, CASP1, ARHGEF4, MACROD2, ASIC2, NTN1, EDEM2, HHAT, SULF1, COL23A1, NAV1, HIP1, SLC47A1, MICAL2, FOXP2, BCAS3, CHN2, NTN4, PCSK6, SLAMF6, KCNMB2, BMPR1B, ITPK1, SPRED2, DOCK2, TMTC2, MBD5, LRRFIP1, GAP43, RAD18, TMEM132C, CELF2, MLLT3, SPATA13, SRGAP3, CNTNAP5, MTARC2, TUSC3, ZNF385B, ZNF765, FAT3, TAFA1, PRUNE2, MYO16, PDZRN3, FRMD4B, RNF212B, CTNNA2, ASB3, RBM20, PDE4D, AGAP1, KAT2B, IGFN1, BRAF, RFLNA, IMMP2L, NSMAF, BMP7, ABLIM1, ZMIZ1, RNPEP, LAMA2, FARS2, ITIH5, MEGF6, DLG2, DOCK8, DPYD, CCDC102B, RORA, OSBPL10, NRG1, CALN1, LRRC4C, COL13A1, THSD7B, NRXN1, ADAMTS19, HEATR1, KCNAB1, CRACD, KCNQ1, GRIN2A, ATP10B, PLB1, NAALADL2, SEMA3A, TMEM132B, RHPN2, KIAA1958, AUTS2, PRKAG2, SNRPN, C8orf34, ZNF525, MTHFD1L, APLF, UBASH3B, PRKD1, RAB3C, MMP16, GRIP1, CBR3, UMAD1, ZMAT4, ADGRB3, ANKRD44, DCC, TANC2, INPP4B, GABRG2, POLD3, RHBDD1, KIF5C, TMEM132D, KCNIP4, RCL1, TMEM182, MYH10, SLC7A14, DST, AVL9, TMEM260, HOXC4, SPTLC2, MAGI2, TPH2, CAMTA1, CTIF, MTUS2, ARPC1A, TRAPPC9, CIRSR, LYZL4, NOS1AP, MYO5B, ZNF536, ADAM12, PREX2, FSTL5, SYN3, GALNTL6, MORN1, SLC25A48, PARVB, HECW1, PPP2R2C, COL5A1, SORCS2, ARHGAP32, ATP13A4, TENT5A, PRR5-ARHGAP8, LDB2, PPP2R5E, MEGF10, SAMD12, KCND3, FNDC3B, RGS6, SAMD9, ALDH1A2, ARHGAP26, SGCZ, RYR3, ABCC1, CACNA1D, GPR39, SHC3, SLC7A5, PDE10A, KSR2, NSG1, CNGB3, SLC39A11, SORCS1, QRFP, PATJ, CNOT2, BCKDHB, RIMS1, NTM, CLNK, NXN, NAV3, TMEM156, NRG2, TENM2, PLCL1, KIAA1217, LRP1B, PTPRO, TACC2, NPSR1, ADGB, ARHGEF10, ATXN1, PRDM16, CFAP161, TMCC3, TBXAS1, SLC16A12, IQSEC1, PAPPA, ELMO1, CCBE1, CDH12, PGCKA1, POLR2M, PEBP4, KLF12, CLEC1A, USH2A, NFIA, MFGE8, PRKCB, LMX1A, ADAMTS17, KIF1A, SDK1, FRMD3, GLT1D1, CHST11, INTS12, TTC4, CADPS, SKI, GALNT2, EPB41L3, CMIP, PRICKLE2, GXYLT2, CAMKMT, NBAS, PKIG, MACROD1, AIPL1, ATP2C2, FOXP1, LDLRAD3, CDYL, ADGRD1, RAD51B, PRIMA1, DPH6, CSMD1, THSD4, ICA1, CCDC141, SEMA6A, MMS22L, GFRA1, CACNA2D1, LY86, EYS, SYCP1, PPFIA2, BORCS5, PLXNA4, GAREM1, TPD52, SLC15A1, NAA20, MYT1L, SHROOM3, CADM1, BASP1, TIMP2, HMGB1, ANKS1B, ZNF710, SGCD, RAD54L, PCDH9, PTPRN2, ZHX2, MSI2, NALF1, DISC1, CXCL12, ROR1, APBB2, CSGALNACT1, ENOX1, EGLN3, RADIL, STK32B, SYNE1, KCNB2, MCTP1, SLC28A1, BICD1, RP9, ZBTB16, SLC7A2, FGF12, SYCP2L, TMEM178B, ALK, CDH13, ARHGAP8, GABRA2, GPC6, WDFY4, KIRREL3, FMN1, SLC4A4, CELF4, ST8SIA1, VANGL1, PPP2R2B, SHISA9, MARCHF1, DSCAM, FUT9, SCUBE1, ARHGAP22, LRRC20, EPHB1, PIEZO2, LHFPL6, ZFYVE28, NRXN3, NPAS3, FRMPD2, EFCAB8, NCALD, EXT1, GNG4, VAT1L, CRMP1, TMPRSS13, MAN1A1, PCDH15, NOM1, EHD2, GRAMD2B, DOK6, FSTL4, NFATC2, ADAMTS2, PRKCE, DAB2IP, TMEM245

Column: 41397_2020_194_MOESM2_ESM.xlsx-MAGMA_GENE_DBP_ALL-GENE
Caption: Six genes surpass a gene-based adjusted threshold for significance (Bonferroni adjusted p value < **1**)  Supplementary Table 1
Genes (1446): TMEM132C, TNFRSF11A, ATP2C2, WRN, CYTH4, KCNH7, COL24A1, GPC5, PAG1, NETO1, SORCS2, SPAG16, COX10, BCL2L14, DOCK1, COG3, EGFLAM, ZDHHC11B, FARP1, FRMD4A, NCAM1, PDZD2, CACHD1, CDH11, ERGIC1, PLEKHA4, SDCCAG8, ATP10B, OXR1, MINDY2, DUSP18, ZSWIM9, MAPK4, SPNS2, GRID2, KMT2C, USP36, ICA1, PDCD6, UNC5D, FSTL4, MYOCD, NOC3L, CDK6, RCSD1, SNTG2, GLI3, TTC39B, TSHZ3, ADGB, OSMR, WDR7, PCSK5, SORL1, HTR2A, POLD3, ZPBP, ZNF558, MACROD2, PTPRG, ANK2, ENTPD5, DLC1, PRKN, GDI2, SMOC1, KCNQ3, SNRPN, TBC1D1, NRP2, TSHZ2, RAB11FIP3, GPC6, RIMS1, VWF, GLYAT, CIT, C1QTNF2, ANO4, CMTM7, SLC39A10, GRM7, AGPAT4, MYLK, CACNA1C, SORBS2, AUTS2, HMGB1, LRRC7, SLFN13, MYH14, MLLT3, SMOC2, ROBO1, DCDC2C, RHBDL3, TMEM132B, EPB41L1, NREP, GAD1, NT5DC1, MFSD2B, PHLDB2, C16orf95, SEPTIN9, GRIA4, RGL1, CES5A, STOX2, SLC7A2, CUL5, SATB2, CDH20, NAV1, PLA2R1, CFAP52, CNTNAP2, CACNA1A, SMARCC1, RCN1, PARM1, DPH6, SPATA6L, PLD5, CSMD3, IQCK, KIF9, LRP2, ELP4, FLT1, AGL, MARK4, CDH18, ABLIM1, ELK3, PTPRT, ANO2, TNNI3K, CEP120, SCARB1, FANCC, CDC73, ADD3, TMEM117, COTL1, TGIF2-RAB5IF, TNN, SERPINE2, PRKG1, SEC14L5, ALPK2, ADAMTS17, PRMT3, KCNQ5, ATXN7L1, ATG7, UMODL1, PYGL, CROCC2, DSCAM, KCNS3, SYNPR, CCDC30, ZBTB38, NOX4, COL25A1, TNFRSF19, SVOPL, CEP112, NTNG2, EML1, ATP8B1, HHAT, CHLSN, ST8SIA1, EIF4G1, MSI2, CREB5, NWD1, NGEF, SNTB1, SPSB1, SCN9A, TXNDC8, UTRN, ATP2B2, TMTC2, HSD17B4, BASP1, CSMD2, REXO5, MAPRE2, CDC42BPA, MACF1, GPR78, TNR, DCUN1D3, DMXL1, CERK, FIGN, MYO3B, NLRP2, ZEB1, ABCA4, WDFY4, PWWP3A, DLG2, LAMA5, DLG5, STON1-GTF2A1L, CUBN, HS3ST5, MYO5B, GRIK4, BARD1, KHDRBS2, SASH1, STAC, ARID4B, TPD52, GPR158, VSX2, ALDH1A1, SH3RF2, OPCML, SH3BP4, GRIP1, POU2AF1, SLC47A1, CDH23, ITGA9, ARAP2, PPFIBP2, SULF1, FGF12, PFKP, DNASE1, MGMT, ITPR1, STK32B, MPDZ, RYR3, KIF6, ATP9B, NAALADL2, ERG, SLC16A9, GK5, FAM184A, COX7B2, PREX2, SHROOM3, PLA2G4A, BICD1, SLC35F2, MBOAT1, KDM1B, SDK1, GLI2, NRXN3, HSD17B12, RUNX1, C5orf47, IGF2R, DLGAP1, ENPP6, SEZ6L, NACC2, RFTN1, NUCB1, TMEM192, LDB2, CLIP4, CHD5, SNTG1, AGTPBP1, RPS3, ENDOD1, TLN2, PIGX, IRAG2, FHOD3, PKD1, NSD2, SLC24A3, CEP85L, CPQ, ITGB3BP, LRFN2, QSOX2, CEMIP2, CCDC6, PLXNA4, LHFPL6, PARVB, PLCB1, KSR1, HECW1, APBB2, CA8, FRMD5, PLPP3, ZNF385D, MICAL2, RNF212B, GABRG3, EFCAB11, TANGO6, SHISA9, SORBS1, GNA14, MGLL, MTUS1, CTIF, INPP5F, ARHGEF28, ZNF83, SLC35E4, ZNF544, P2RX6, SLC25A21, PSD3, ARHGEF7, CHST11, ABCG8, LGMN, MYO9B, NKAIN3, PALD1, PDE1C, KLHL2, NPAS3, DNER, ITGA8, DDX10, U2SURP, SMURF1, FLNB, PPL, ADGRG1, CREB3L2, ALK, SLC24A2, PXDN, SMARCA2, RBM47, C20orf96, ADCY10, ARID3A, DENND5A, TMEM135, FGF14, FEZ2, RBFOX3, STAT5B, GTF2A1L, DEK, KAZN, ERCC1, FLI1, ARHGAP18, SGCD, ADAM18, NCOA7, PPM1H, FREM1, GRIK3, ENTREP2, TRHDE, LAPTM4B, GOLGA3, TGIF2, CELF4, GLIS3, C8orf34, PDSS2, FLT3, RBBP8NL, DDX60L, KIAA2012, RHCE, USP43, AK5, RAP1GAP2, TBC1D8, RUFY3, FSTL5, GFRA1, NCKAP5, TRAPPC12, ADAMTSL1, SEMA5B, GRM4, TNIK, FTO, MYRIP, XKR6, CACNB2, SRPK2, RFTN2, SLC15A1, PIP4K2A, PIBF1, KIF26A, NEB, KHDRBS3, NEDD9, SP100, ABCG1, CCDC60, CNIH3, CAPN13, SLC30A8, ADAM23, LAMA2, FMN1, ARHGEF3, ZNF365, BRINP1, CEP152, ZBTB7C, NALF1, LDLRAD3, CTNNA2, AEBP2, TCF12, TMEM229B, TCF4, ERC2, RAPGEF4, RIN3, CROCC, NUP98, FNDC3B, OTOF, PROM1, PBX3, GPATCH2L, MAPT, ADRA1B, MARCHF1, ACYP2, SCAPER, SLC22A1, SGMS1, TENM3, E2F3, CACNA2D1, PLA2G4C, SBF2, NAV3, ZFPM2, ST3GAL3, GRK5, SLC9A9, POLR2M, CPXM2, CAPN8, EFHD1, ADAM12, SLC10A6, GNAQ, BICRA, CDH13, PPM1L, PDE6G, GRID1, JAKMIP1, NKAIN2, TRIM71, MAGI1, MYOM2, RAB11FIP5, TENM2, PRDM10, KDM4C, SUSD3, NTM, EPHA5, CRACD, COL14A1, MPPED2, SLC25A48, PRKAG2, EYA2, ROR2, HOXB3, CDKL3, CAB39L, ABLIM2, HAVCR2, SPIRE1, AK4, ATP8A2, KCNB2, CNBD1, CALD1, PRICKLE2, SH3TC1, ANKRD30BL, WSCD1, PECR, MPPED1, SSPN, FUT9, SORCS3, ZDHHC11, FMNL2, LRRN2, ITPR2, SPHKAP, SLC12A5, PDGFD, EHD3, HUS1, CCDC3, SDR42E1, NR3C2, CDKAL1, PALLD, CDH12, CEP128, HBG2, LINGO1, CLYBL, KIF26B, RGS6, CHST9, BICC1, NDRG3, CLDN11, CDH7, WDCP, B4GALNT3, ABTB2, POR, PTPRZ1, CACNA2D4, RBM20, STK3, RBX1, AMPD3, INO80C, ZNF114, TNRC6C, FAM107B, MYO1C, NOS1AP, IL1RAP, LMTK1, TMEM132E, SCFD2, GPHN, SGCZ, BCL9, SVIL, PDSS1, ZHX3, PTPRK, CARD11, SAMD4A, FBH1, CHDH, PCLO, LOXL2, CTBP2, STPG2, KCNIP4, ZFYVE26, KIRREL1, SNED1, CACNA1B, SLC35F1, BCAR3, KIRREL3, CRISPLD2, CCDC171, CCDC85C, PHACTR3, FAM163A, CAMK2B, VGLL4, DKK2, ITGBL1, FRAS1, SEMA5A, RAI14, FHIT, EPAS1, CHRM3, CAST, DOK6, ZNF423, PCDH9, TENM4, MDGA1, HS3ST4, ST6GAL1, WWP2, LSM12, MRAP, CRADD, JAKMIP2, TACC2, ACSL5, THSD4, SERINC5, SETD7, EYA4, ARHGEF10, SNTB2, TAF1B, PRKCZ, FGGY, KPNA7, ARHGAP42, FOXK1, LTBP1, ASAP1, FAT3, TSPAN5, TSNARE1, PRIMA1, FAM81A, TPD52L1, PRR5-ARHGAP8, COX19, FAM135B, ABRAXAS1, COL22A1, NSMCE2, LANCL1, ANO3, VPS13D, GNG7, CPPED1, GUCY1A1, ZBTB16, GPRC5A, PRKCQ, FBXL7, GSE1, CNPY1, CNTN6, PPP4R4, CFAP77, ETS1, SCUBE1, DTHD1, CHRM2, AVEN, PMS1, SYN3, CHL1, NTF3, DAPK2, TRPC6, TNRC18, ABCA1, NTRK1, SLC7A8, CRACR2A, SLC39A11, GRAMD1C, GALNT18, RASGEF1C, BEND7, CCDC178, DNAH3, KSR2, MEGF10, MYO16, TGFBR2, KIF16B, COL4A4, TRDN, HRH1, FHIP1A, COL13A1, GALNT17, PRUNE2, FBXO11, SMYD3, CRIM1, TJP2, GRIN2A, MSR1, RBFOX1, KCND3, PCSK2, SRGAP1, DENND2A, RAB11A, RNF144B, WNT5B, XXYLT1, CNKSR3, CADM2, NF1, PLCG2, CAMK1D, DCLK2, SRL, ADGRG5, RASSF2, AHI1, PARVA, IGF1R, ADGRV1, UBASH3B, SLC27A5, ABCA12, FBLN1, ANK3, TSPAN9, IMMP2L, BCL11B, CLSTN2, RPH3AL, DYNC1I1, CLMP, SETBP1, LHCGR, ABCC1, FBLN7, TAFA4, DCC, BRSK2, NFATC2, SLC7A5, DYNC2I1, GIPC2, LHFPL3, AKAP13, EPHA6, AIPL1, SIGLEC1, TCF7L2, BMPR1A, CLCN7, NINJ2, ZMYND11, DPF3, LYST, SLIT1, BANK1, MGAM, EPB41L4A, NFIA, MCTP1, HK1, RAB27B, R3HCC1L, CLIP2, RELN, THADA, CCBE1, MASP1, CADPS, BNC2, LIMD1, PRKCE, SLC14A2, ZNF618, PATJ, PPFIBP1, MYO10, MTAP, RASGRF1, NELL1, STX8, CCSER1, CLMN, KCNIP1, LARS2, ULK4, PFKFB3, REXO1, IQSEC1, UHRF2, IFIH1, MET, NRG1, SOX13, KIF13B, TIAM2, ROBO2, DRC8, BACH2, PELI2, ANKDD1A, CMTM8, OLFM3, SLC25A18, KCNMB2, P4HA1, FGD4, ZMAT4, COL6A3, PODXL, PALM, ADGRL3, NKAIN1, RIT2, LRBA, LHPP, ADCY3, CELSR1, AGMO, PTPRD, IL21R, IMPG1, TBC1D22A, INPP4B, ALMS1, VAT1L, UST, GALNT10, MRPS22, SH3PXD2A, KCNAB1, THSD7B, WWTR1, DYNC2H1, GAP43, PDE9A, CTNND2, FER, CHODL, CDK14, SAMSN1, PDE10A, TRMT10A, KLHL29, KCNC4, VIT, EPDR1, SMIM11, JUP, SPOCK1, CNTN3, NLGN1, EGLN3, MAML2, SPSB4, DRC9, HDDC2, KLF12, RYR2, CACNG2, CACNG3, TRPC7, RAD51B, ZMIZ1, SYK, LRP1B, ARID1B, ABAT, SPATA13, SAMD5, COL5A1, ALG1, CPED1, DCHS2, DGKI, IL6ST, SSBP3, NR3C1, ADARB2, HDAC4, ANKFN1, ENPP2, CAMKMT, CUX1, CNTNAP5, ABR, DPP6, ALDH1A2, MRPS28, FPGT-TNNI3K, CBR4, PLXNC1, C12orf42, OSBPL1A, DSCAML1, PLB1, SULF2, SHANK2, ASTN2, WNT4, CAPNS1, ITK, PAK5, TAFA5, RIGI, ACP3, MGAT5, EIF2B5, ANKS1B, WDR41, PCSK6, KCTD1, XKR4, GABRB1, MSRA, SLC35F4, LNX1, KIF1A, GRIK2, EYS, NTN1, RPH3A, FMN2, LSAMP, DPP10, SLC2A14, EDIL3, PIAS1, KLHL32, RDX, MCTP2, PLCB4, ZDHHC6, COL28A1, SLC9A8, FOXP1, VAV2, NTN4, DOK7, SPATA16, MAD1L1, LRP3, NRG3, PADI1, SLC27A6, ATAD2, LRRC27, CPNE4, IFT74, CCDC77, ROR1, PLSCR2, TIAM1, HBE1, MTHFD1L, RCL1, TPK1, FBXL18, GRB10, IQGAP2, PIEZO2, PGCKA1, KCNQ1, SIN3A, ADGRL2, WFDC1, DTWD2, OSGIN1, MROH9, LUC7L, CERS6, FAM168A, DHX33, MREG, AKAP19, ZHX2, EMP2, WWC1, TCERG1L, GALNTL6, CACNB4, PDE4D, KCNH5, NXPH1, LRPPRC, PBX1, AKAP7, DIP2C, COLEC12, COBLL1, GON4L, TSPAN11, CDYL, POTEI, MACROD1, RARB, CALCR, PLCXD2, KIT, OR2L13, MYL1, KCNH8, KCNH1, TEK, BCAS3, ANGPT4, PRIM2, NTNG1, SV2C, UNC5A, TEX36, DDAH1, NCOR2, PARD3B, NEK1, NHSL1, PRR5, PLAGL1, ADAMTS3, STARD13, HERC1, PALM2AKAP2, SGK1, GPR39, PLCL1, KLHL18, ATRNL1, TG, TNC, ROS1, COL23A1, AOAH, PDE11A, DOCK8, DLEU7, SLC4A4, RAPGEF5, ABCA13, MEIS2, DNM3, ATP10A, CMYA5, LDLRAD4, PDE4B, EHD2, TRERF1, DYSF, GCNT2, LVRN, PTPN2, CSMD1, ISM1, DTNB, TCF3, KLHL1, NIBAN1, SLC26A2, RNF32, GALNT2, SLC35F3, ADGRB1, RBMS3, SAMD12, RXFP1, CA12, TSPAN8, DGKD, RFC3, CCDC85A, PTPRM, CDH4, ABCC4, XYLT1, OSBPL3, COL4A2, ALPL, UNC5C, MBP, SYNE2, SYT1, SLIT3, ASIC2, GMDS, HIVEP3, KCND2, IL17RB, RAD54B, FOXK2, TRAP1, EDEM2, DISC1, ETV6, ZFHX3, PAPPA, BMPR1B, FRY, LAMA1, PPP2R2C, IGSF11, CPVL, RNF4, SEMA3E, COL4A1, UCHL3, GAD2, SHB, SNX25, PRMT8, CRIPTO, GRIK1, CHD1L, MMP26, PCTP, TOGARAM2, RBMS2, HS6ST1, SIK2, ACOXL, NFASC, GRAMD1B, MBD3L1, GRIN3A, STK32A, TCN2, LRMDA, CAPN15, PDS5B, DPEP1, ATF3, AP4E1, ZDHHC2, DCLK1, SIDT1, PLEC, LINGO2, CALN1, RORA, ATXN1, AFAP1, MCF2L, NCAM2, TLL2, SIRPB2, LARGE1, ADAMTS6, ADCY8, SEMA3C, EPS8, ESRRG, MYOF, JAKMIP3, THSD7A, RUVBL1, MDFIC, KCNJ6, CDYL2, BCR, TRAPPC9, IGSF21, C10orf90, CDIN1, OSBP2, PITPNM3, USH2A, PTPN14, CNGB1, HDAC9, MCPH1, STK32C, INPP5A, CHURC1-FNTB, HNF4A, GALNT14, ERBB4, BMPER, NRXN1, SGK3, FOXN3, CXCL12, RTN4RL1, DOCK10, DGKH, RASGRP3, RNF213, ARRB1, MATN2, DAZL, CNTN4, EFNA5, STEAP1B, CCNJL, SLC43A2, USP45, NFIB, DAB1, KIF13A, TRIO, SPOCK3, GRHL2, BMPR2, PITPNC1, SEMA6D, CAV2, WWOX, NEGR1, ARHGAP44, DLGAP2, NSMAF, MYO1D, ZNF407, AHRR, RASGRP1, TMEM260, DNAH8, CD44, BACH1, MTUS2, RASGRF2, EPHA7, FTCDNL1, CTNNA3, SFMBT2, CD226, MTG2, MAP3K5, LAMB4, EPHB1, CACNA2D3, LOC400499, COMMD10, GPR161, KCNMA1, PRKCH, PPP1R15A, MEIS1, SLA2, ELMO1, MRPL48, SLC8A1, LRRTM4, NLN, TMEM178B, AKAP6, ACO1, ERICH6B, TJP1, CNTN5, JAG2, PPP2CB, PCNX2, ADGRB3, SLC22A23, FOXP2, ADAMTS12, TMEM232, SGSM1, PRR5L, NR2F2, LRRFIP1, PAK2, SLCO3A1, SCN8A, MAML3, AFF3, LRRC4C, CDH6, AP3B1, ADAMTS14, WDR86, ZBTB20, SNX6, CLNK, SCN7A, S100Z, TIMP2, ANKLE2, AGBL4, PCDH15, OSBPL2, PRKCA, FAM171A1, CLVS1, PTPRN2, HIF3A, SLC1A3, FNTB, LYN, POU6F2, OLFM2, BMERB1, B3GALT5, TMC6, GSAP, ATP8A1, ERI2, DGKG, FYB1, ARHGAP22, PWWP2A, KCNK13, SLC4A7, GFRA2, SUMF1, XPNPEP3, LRRC75A, NCEH1, COL21A1, FOCAD, MYO18B, NALCN, C1QBP, EPB41L3, ESR1, OSBPL10, KIAA1217, VRK2, TFDP2, PADI3, SHISA6, ADTRP, PLCXD3, CCNY, TPRG1, MKLN1, C3, VPS13B, MAGI2, GABRA6, PRKD1, KIAA0825, VWA3B, PYY, DOCK4, SRGAP3, EPHA4, DNMT3A, DNAH5, EMILIN2, FARS2, TYW1, LPP, NAV2, NFIC, FIP1L1, RCAN2, FARP2, QTMAN, SLIT2, PKNOX2, RIMBP2, TSPEAR, EBF2, ARHGAP8, KCNT2, RFX6, ANK1, JPH3, SLC25A26, RSPH4A, PEBP4, SYT3, TBXAS1, VTI1A, MYH15, PRKD3, CGNL1, CDH8, UMAD1, CECR2, APBB1IP, SDK2, PLCE1, IRF2, CSNK1G3, RGS7, MGAT1, BAALC, ZFAT, EEIG2, TNS3, TDRD3, UTP23, PLA2G4E, ARHGEF4, SLC12A8, CRYL1, RETREG1, RNF150, SLC10A7, AMN1, PTPRO, SORCS1, APP, TTC7A, CAMTA1, PPARGC1A, TRPM3, CFAP95, TUSC3, TAFA1, MEGF11, PLXDC2, ADAP1, GTPBP4, CSGALNACT1, DNAH17, BMP7, ZNF536, RABGAP1L, ABCC6, MBOAT2, LIPA, TMEM132D, CMIP, ARHGAP26, NEBL, JMJD1C, MUC4, ADCY2, SLTM, MTPAP, LUZP2, SYNE1, PRDM16, PRKCB, TOM1, ATP6V0D2, UNC13C, DGKB, IQGAP1, CEP290, CATSPERB, CUX2, NECTIN1, ARNT2, DNAH11, TCF7L1, TACR1, RYR1, SERPINA12, CAPZB, TASP1, SMAP1, MRPL37, SNX27, DCAF7, CERS3, SH2D4A, AGAP1, ADAMTS2, MAX, SNX29, GLDC, PCP4, EVC2, FAM227B
